Paper: PMC6435701
Source: Rummagene, which extracts columns of genes from supplementary tables. Genes are given as human symbols even where the study used another organism, and not in the table's order.

Column: 41467_2019_Article_9291.nxml--Symbol
Caption: Using unbiased proteomic analysis, we set out to identify protein candidates that interact with Drp**1**  A list of mitochondrial candidates that bind to Drp1 in neuronal cells derived from HD patient-iPS cells and not in cells from normal subjectsATAD3APTCD3POLR2EDNAJA3TFAMC1QBPHADHBATP5HPKM2ATP5F1ATP5C1UQCRC2ATP5LATP5J2HSPA9HSPA1AHSPA2HSPA1LDLSTBCKDKDBTPPP2CACKMT1AMAPK1SLC25A5VDAC2PRDX3BCL7C
Genes (28): HSPA1L, POLR2E, UQCRC2, DBT, ATP5PB, SLC25A5, CKMT1A, MAPK1, DLST, ATP5F1C, C1QBP, PRDX3, PKM, HSPA2, ATAD3A, TFAM, ATP5PD, VDAC2, PTCD3, BCKDK, DNAJA3, BCL7C, HSPA1A, HADHB, PPP2CA, HSPA9, ATP5MF, ATP5MG
